Source: Rummagene, which extracts columns of genes from supplementary tables. Genes are given as human symbols even where the study used another organism, and not in the table's order.

Genes (136): HBQ1, GTF2IRD2, KAT6A, FYB1, SRGAP2B, AKT3, MALL, ANKRD12, RPL39, H4C12, MOB1A, NEMF, ADAMTS5, HNRNPA3, RPAP3, TP53INP2, SLC25A6, THOC2, SULT1A3, HSPA1B, MRO, VASH1, RBM39, CSF2RA, RGPD5, SEMA3F, CELF2, SLX1B, DHRSX, SLX1A, ERBIN, SIK1, NOMO2, EIF3CL, FABP5, RASA4B, LSM12, TCAF1, MTMR10, SULT1A4, H4C15, PTMA, VAMP7, PGAM1, ZBTB47, RABGAP1, HSD17B6, PLCXD1, BCL6B, UBC, HBA2, HBA1, SLC38A2, F8A3, HBG1, CD99, H3C14, GTF2H2C, ASMTL, BOLA2B, RGPD1, HDAC9, H2AC19, RGPD8, SRGAP2C, TGM2, GRAPL, NOMO3, BANK1, F8A1, RPS26, MYL6B, NPIPA7, KMT2C, AKAP17A, VPS13C, GLS, RAB30, SERF1A, MEF2C, LIMS4, CREG1, FAM13B, TC2N, LRP10, RPL7, EIF3C, HP, RASA4, SH3PXD2A, RPL21, ATP6V1F, P2RY8, H4C14, LIMS3, PRKCB, APOC3, F8A2, NBPF10, H3-3A, LOC102724594, H2AC18, SERF1B, U2AF1, POLE3, H3C15, PHC1, SLTM, SMARCA5, CDC42, RGPD6, ZNG1F, GOLGA8R, PPP2R3B, NOS3, DEFA1B, IFITM3, VOPP1, TAOK3, CLINT1, ZBED1, CYP2E1, ELF1, GRK3, GTPBP6, BZW1, IKBKG, HRG, HNRNPA1L2, NCOR1, STK4, RPL36A, PSMC1, BOLA2, RPL36A-HNRNPH2, TUBB2A
Column: DataSheet1.xlsx-Table_S1-gene
Caption: Click here for additional data file

Genes (48): ANKRD12, THOC2, CDC42, STK4, SLC38A2, RBM39, ELF1, VPS13C, RPAP3, MOB1A, KAT6A, PTMA, GLS, SIK1, SH3PXD2A, ATP6V1F, SMARCA5, HNRNPA3, FAM13B, CLINT1, TP53INP2, CREG1, SLTM, RGPD6, HSPA1B, RABGAP1, RGPD5, SERF1A, RAB30, LSM12, PGAM1, TUBB2A, CELF2, POLE3, UBC, TAOK3, VOPP1, MEF2C, ADAMTS5, ERBIN, AKT3, H3-3A, GRK3, MTMR10, BZW1, NOMO3, TC2N, KMT2C
Column: DataSheet1.xlsx-Table_S4-mRNA
Caption: Click here for additional data file

Paper: PMC9091439
